Paper: PMC5431906 (part 1 of 2)
Gene lists read by software from the paper's tables and supplementary files (Rummagene). Names were converted to human gene symbols, whatever the organism studied; row order is not kept.

Column: 41467_2016_8_MOESM6_ESM.txt--gene1; 41467_2016_8_MOESM6_ESM.txt--gene_name1
Caption: consequences using RNA-Seq (39 Illumina libraries and 3 Pacbio long-read libraries, Supplementary Tables 4, **5**)  deFuse detected CGs in KH-CB19 treated HCT116 cells. See deFuse documentation for output format: https://bitbucket.org/dranew/defuse
Genes (27): BCL2L12 CEP135 CHCHD10 CHPF CRACD CTNNBIP1 DSCC1 DUS4L ECH1 GFOD2 IGSF9B KLK8 LMAN2 MBD1 NAA40 NFXL1 NGRN OBSL1 POLA2 PSMA4 RABGGTA REXO1 SLC39A1 SMAGP TMX2 URGCP VAMP1

Column: 41467_2016_8_MOESM6_ESM.txt--gene2; 41467_2016_8_MOESM6_ESM.txt--gene_name2
Genes (26): BCAP29 CD99 CDC42EP2 CEP135 CFAP53 CHPF CHRNA5 CHST7 CLSTN1 CORIN COX8A CRACD CRTC2 CTNND1 DHRS1 ENKD1 HNRNPL KLF16 KLK7 MRPS24 MXD3 OBSL1 POU6F1 PRMT1 TAF2 VPREB3

Column: 41467_2016_8_MOESM37_ESM.xlsx-siRNA_on_gene_expression-Target_Gene
Caption: respective target genes, as assessed by relative expression (RQ), is listed in Supplementary Data **36**  Confirmation of knock down of individual factors with respective siRNAs. Table of the siRNAs used, their corresponding sequences and the effect on the respective target genes as assessed by qPCR and reported by relative expression (RQ) when compared to si-non-targeting (siNT) controls
Genes (18): HNRNPC HNRNPF HNRNPH1 HNRNPH2 KHDRBS1 LIN28A LIN28B MATR3 PCBP2 PTBP1 RBM24 RBM4 SAMD4B SFPQ SRSF4 SRSF6 SRSF9 U2AF2

Column: 41467_2016_8_MOESM32_ESM.txt--gene_id; 41467_2016_8_MOESM32_ESM.txt--gene_name
Caption: show statistically significant motif enrichment (p < 0.05 ranked two-sided unequal-variance t-test, Supplementary Data **31**)  RBP motif clusters for CG motif density heatmaps. Both full and condensed heatmap clusters are included. Columns (some info from Ray et al. and Gerstberger et al.): dend_cl (dendrogram cluster; int), motif_id (motif id; text), gene_id (Ensembl gene id; text), rna_binding_domains (RNA binding protein domains in gene; text), gene_name (gene name; text), gene_desc (gene description; text), domains (protein domains in gene; text), paralogous_family (Gerstberger, et al. RNA binding protein family; text), consensus_rna_target (RNA binding target; text), go_rna (RNA related GO terms for the gene; text), go (GO terms for the gene; text), heatmap_type (full or condensed heatmap; text)
Genes (47): CELF3 CELF4 CELF5 CPEB2 CPEB3 CPEB4 DAZAP1 ELAVL1 ELAVL3 ESRP1 ESRP2 HNRNPC HNRNPCL1 HNRNPF HNRNPH1 HNRNPH2 KHDRBS1 LIN28A LIN28B MATR3 PCBP2 PCBP3 PCBP4 PPRC1 PSPC1 PTBP1 PTBP2 PTBP3 RALY RBM14 RBM24 RBM28 RBM38 RBM4 RBM4B SAMD4A SAMD4B SF3B4 SFPQ SRSF1 SRSF4 SRSF6 SRSF9 TIA1 U2AF2 ZC3H10 ZNF638

Column: 41467_2016_8_MOESM21_ESM.txt--gene_id
Caption: the surrounding introns and upstream/downstream exons that have a significantly higher RBP motif density (**20**)  RBP motif clusters for ∆AS PSI motif density heatmaps. RBP clusters for both full and condensed heatmaps are included. Columns (some info from Ray et al. [4] and Gerstberger et al. [5]): dend_cl (dendrogram cluster; int), motif_id (motif id; text), gene_id (Ensembl gene id; text), rna_binding_domains (RNA binding protein domains in gene; text), gene_name (gene name; text), gene_desc (gene description; text), domains (protein domains in gene; text), paralogous_family (Gerstberger, et al. RNA binding protein family; text), consensus_rna_target (RNA binding target; text), go_rna (RNA related GO terms for the gene; text), go (GO terms for the gene; text), psi_cluster (PSI response cluster; int), heatmap_type (full or condensed heatmap; text)
Genes (118): A1CF ANKHD1 ANKRD17 CELF3 CELF4 CELF5 CELF6 CIRBP CNOT4 CPEB2 CPEB3 CPEB4 DAZAP1 EIF2S1 ELAVL1 ELAVL3 ENOX1 ENOX2 ESRP1 ESRP2 FMR1 FXR1 FXR2 G3BP2 HNRNPA1 HNRNPA1L2 HNRNPA2B1 HNRNPA3 HNRNPC HNRNPCL1 HNRNPDL HNRNPF HNRNPH1 HNRNPH2 HNRNPK HNRNPL HNRNPLL HNRNPR IGF2BP2 IGF2BP3 KHDRBS1 KHDRBS2 KHDRBS3 LIN28A LIN28B MATR3 MBNL1 MBNL2 MBNL3 MEX3B MEX3C MEX3D MSI1 MSI2 PABPC1 PABPC1L PABPC3 PABPC4 PABPC5 PABPN1 PABPN1L PCBP1 PCBP2 PCBP3 PCBP4 PPRC1 PSPC1 PTBP1 PTBP2 PTBP3 QKI RALY RBFOX1 RBFOX2 RBFOX3 RBM14 RBM24 RBM28 RBM3 RBM38 RBM4 RBM41 RBM45 RBM46 RBM47 RBM4B RBM5 RBM6 RBMS1 RBMS2 RBMS3 SAMD4A SAMD4B SART3 SF3B4 SFPQ SNRPA SNRPB2 SRSF1 SRSF10 SRSF12 SRSF2 SRSF3 SRSF4 SRSF6 SRSF7 SRSF9 SYNCRIP TARDBP TIA1 TUT1 U2AF2 YBX1 YBX2 YBX3 ZC3H10 ZCRB1 ZNF638

Column: 41467_2016_8_MOESM21_ESM.txt--gene_name
Genes (119): A1CF ANKHD1 ANKRD17 CELF3 CELF4 CELF5 CELF6 CIRBP CNOT4 CPEB2 CPEB3 CPEB4 DAZAP1 EIF2S1 ELAVL1 ELAVL3 ENOX1 ENOX2 ESRP1 ESRP2 FMR1 FXR1 FXR2 G3BP2 HNRNPA1 HNRNPA1L2 HNRNPA2B1 HNRNPA3 HNRNPC HNRNPCL1 HNRNPDL HNRNPF HNRNPH1 HNRNPH2 HNRNPK HNRNPL HNRNPLL HNRNPR IGF2BP2 IGF2BP3 KHDRBS1 KHDRBS2 KHDRBS3 LIN28A LIN28B MATR3 MBNL1 MBNL2 MBNL3 MEX3B MEX3C MEX3D MSI1 MSI2 PABPC1 PABPC1L PABPC3 PABPC4 PABPC5 PABPN1 PABPN1L PCBP1 PCBP2 PCBP3 PCBP4 PPRC1 PSPC1 PTBP1 PTBP2 PTBP3 QKI RALY RBFOX1 RBFOX2 RBFOX3 RBM14 RBM24 RBM28 RBM3 RBM38 RBM4 RBM41 RBM45 RBM46 RBM47 RBM4B RBM5 RBM6 RBM8A RBMS1 RBMS2 RBMS3 SAMD4A SAMD4B SART3 SF3B4 SFPQ SNRPA SNRPB2 SRSF1 SRSF10 SRSF12 SRSF2 SRSF3 SRSF4 SRSF6 SRSF7 SRSF9 SYNCRIP TARDBP TIA1 TUT1 U2AF2 YBX1 YBX2 YBX3 ZC3H10 ZCRB1 ZNF638

Column: 41467_2016_8_MOESM4_ESM.txt--gene1
Caption: We first determined the global effects of T**3**  deFuse detected CGs in the HCT116 T3 repeat dataset. See deFuse documentation for output format: https://bitbucket.org/dranew/defuse
Genes (559): ABCC2 ACACB ACCS ACTC1 ACTR3 ADAM17 ADSL AEN AFMID AIG1 AKR1A1 AKT2 ANKRD17 ANXA3 ANXA7 AP3S1 APH1A AQP5 AQP6 AREL1 ARF5 ARHGAP11A ARHGAP30 ARID3C ARMC6 ARPC2 ASNSD1 ATP2A1 ATP2C1 ATP5F1E ATP5MC2 ATP5MC3 ATP5MG ATP5PB ATP6V1E1 ATXN7 AURKB B3GNT8 B4GALT7 BAAT BCL2L12 BLMH BLVRB BNIP3L BTF3 BUB3 BZW2 C14orf93 C19orf47 C1orf50 C9orf152 CANX CBFB CCDC137 CCNC CCP110 CCR6 CD14 CD2BP2 CDC42EP2 CDC6 CDK12 CDK2 CDK5RAP1 CDKN2D CENPE CENPI CENPM CEP135 CEP20 CEP43 CHCHD10 CHPF CHST7 CHSY1 CHUK CIAO2B CKS1B CKS2 CLK1 CLPP CMC2 CMPK1 CMTM7 CMTM8 CNDP2 CNPY3 COG7 COPS8 CORO1C CRABP2 CRACD CRCP CRY2 CSNK2B CSTF1 CTNNBIP1 CTU1 CUTC CWF19L1 CYB5R1 DAZAP1 DBI DCAF7 DCPS DCTN3 DDB1 DDX18 DDX5 DDX56 DENND11 DENND5A DENR DEPDC1 DERA DLL3 DMAC2 DMKN DPH7 DPM1 DSCC1 DTD1 DUS4L DUSP5 EBP EED EIF1AX EIF3K EIF3L EIF4E2 EIF6 ELAVL1 EMC2 EMC3 ENSA EPCAM EPHX1 EPRS1 ERI1 ERMAP ETFB EXO1 FANCD2 FAS FASTKD2 FBL FBXL18 FCGRT FKBP14 FOXRED1 FUS FXN GALNT11 GAR1 GARRE1 GCLM GCSH GDE1 GET1 GHITM GINS3 GLO1 GLOD4 GMFB GMPS GNMT GOLGB1 GOLT1A GPALPP1 GPN3 GPR137 GPR156 GRB2 GTF2H1 GTF2H3 GYS2 GZMM H2BC5 HACL1 HADHB HAUS2 HBS1L HDAC3 HDAC8 HHIPL2 HIF1AN HNRNPC HSD17B10 HSPE1 HTD2 IFI35 IGSF9B IL18BP ILRUN IMPA1 INTS2 IPO7 IQCB1 ISG20 ITCH JAK3 JPT1 KCNA7 KHDRBS1 KIF11 KIF3B KIFC1 KLF16 KLF5 KLK14 KLK7 KLK8 KLK9 KPNA6 KRABD2 LAMTOR1 LAMTOR5 LARP1 LCMT1 LDHB LEAP2 LIG1 LMAN2 LRRC58 LSM1 LSS LTA4H LTBR LY6E LYRM4 MAD2L1 MAGOH MANBAL MAPKAPK3 MATR3 MBD1 MBD4 MC1R MCUR1 MDC1 MED22 MED8 METTL16 MIA MICALL1 MIGA1 MLEC MN1 MNT MOB1A MPC2 MPHOSPH6 MPP3 MRE11 MRPL18 MRPL42 MRPL50 MRPL52 MRPS10 MRPS23 MRRF MTG1 MTHFD2L MYLK2 MYNN MYO1G NAA15 NAA40 NAA50 NARS2 NCR3LG1 NDUFA2 NDUFAF4 NDUFAF6 NDUFS2 NECAP1 NECTIN4 NFATC2IP NFKBIL1 NFXL1 NHERF2 NPC2 NPM1 NPM3 NPW NQO2 NRM NSUN4 NT5C NUDT17 NUDT21 NUTF2 OBSL1 OGT OLA1 ORAI2 OTUD6B OVGP1 OXTR P2RX5 P4HB PABPC1 PAIP2 PARL PARP6 PAWR PDCD10 PDCD2L PDCD7 PFDN2 PHF5A PIBF1 PIGT PIN1 PITPNB PLAUR PLEKHF2 PLEKHG4 PMM2 POGLUT2 POLA2 POLD2 POLD3 POLG2 POLR1H POLR3C POLR3F PPCDC PPFIBP1 PPIH PPIL3 PPP1R21 PPP1R27 PPP2R2A PPRC1 PRELID3B PRG2 PRKAA1 PRKRIP1 PRMT1 PRMT5 PRPF19 PRPSAP1 PSMA4 PSMB2 PSMD14 PSMD8 PSME3 PSME4 PSPN PTGES2 PTGFRN PTS QSER1 RAB10 RAB13 RABGGTA RABL3 RAD51AP1 RAD51C RAE1 RARA RBM25 RC3H1 RCC1 RCL1 REXO1 RGP1 RHBDD2 RMP64 RNF121 RNF43 RNF7 RNPS1 RPL11 RPL14 RPL23 RPL26L1 RPL27 RPL34 RPL8 RPL9 RPP14 RPS10 RPS11 RPS17 RRAS2 RRH RRM2 RSL1D1 RTCB RXRB S100A13 S100A4 SAMD8 SAR1A SARNP SCART1 SCNN1A SCRN1 SCRN2 SELENOH SELENOS SELPLG SEMA4G SENP5 SERF1B SERPINC1 SETD6 SFT2D2 SFXN2 SH2B1 SHPRH SIDT2 SIGMAR1 SLBP SLC10A5 SLC13A3 SLC16A5 SLC25A11 SLC25A32 SLC25A33 SLC27A1 SLC35A3 SLC35B1 SLC39A1 SLC39A14 SLC39A9 SLC43A1 SLC49A3 SLC71A1 SMAGP SMAP2 SMARCC1 SMIM26 SNAPC4 SNRPA1 SNRPB SNRPD1 SNRPF SREK1 SRP9 SRRT SSBP1 ST6GALNAC1 ST6GALNAC2 ST6GALNAC4 STAMBPL1 STIP1 STMN1 STX12 STXBP4 SUB1 SUSD1 SYNCRIP SYTL4 TAF13 TAF1A TAMM41 TBC1D15 TBX19 TCF25 TCTN2 TENT2 TGFBR2 THOC6 TIMM44 TIMM50 TM9SF3 TMCO1 TMED2 TMED3 TMED4 TMEM126A TMEM126B TMEM138 TMEM167A TMEM201 TMEM230 TMEM242 TMEM33 TNFRSF12A TNPO2 TOMM40 TPCN2 TPD52L2 TPI1 TPRKB TPX2 TRAIP TRIM35 TRIP6 TRIT1 TSLIG3B TTLL12 TTLL4 TUBA1B TXLNA TXN TYSND1 TYW2 U2AF1 UAP1 UBE2D2 UBE2G1 UBE2J2 UBL5 UBLCP1 UBR5 UCK2 UNG UQCRC1 UQCRQ URGCP USF3 USP39 UTP11 UTP15 UTP4 UTP6 UXT VAMP1 VAMP5 VAMP8 VAPB VCPKMT VPREB3 VPS18 VPS45 VRK1 VSIG10 VTI1A WDR47 WDR77 WDR89 WWC2 XPR1 XRCC5 YEATS4 YTHDF2 YWHAB YWHAQ ZBTB1 ZFAND1 ZKSCAN8 ZNF165 ZNF17 ZNF263 ZNF346 ZNF35 ZNF410 ZNF544 ZNF619 ZNF620 ZNF638 ZNF749 ZNF770 ZNF782 ZNF800

Column: 41467_2016_8_MOESM4_ESM.txt--gene2
Caption: We first determined the global effects of T**3**  deFuse detected CGs in the HCT116 T3 repeat dataset. See deFuse documentation for output format: https://bitbucket.org/dranew/defuse
Genes (469): ABCC2 ACTN4 ADAM17 ADCY10 ADIPOR1 ADNP AEN AKT2 ALDH8A1 ALDH9A1 ALKBH7 AMDHD1 AMFR ANKAR ANKFY1 ANP32E AOC2 AP1M2 APOE AQP5 AQP6 AQP8 AQR ARHGAP30 ARHGEF28 ARID3C ARMC7 ASXL1 ATF2 ATF7 ATP2A1 ATP5F1E ATP5ME ATP6V0A2 B3GNT8 BAAT BBS10 BCAP29 BCL2L12 BDH2 BIRC5 BNIP3L BOLA3 BORCS6 BRK1 BTBD9 C16orf46 C19orf47 C1QTNF12 C1orf162 C1orf50 C9orf152 CADM4 CARD9 CASS4 CBS CCDC28B CCDC62 CCR6 CD101 CD14 CD200R1 CD63 CDC34 CDC42EP2 CDC6 CENPL CEP135 CEP43 CFAP53 CFAP70 CGB7 CHCHD10 CHMP7 CHPF CHRNA5 CHRNE CHSY1 CHUK CITED1 CLDND2 CLEC4A CLK1 CLSTN1 CMTM7 CMTM8 CMYA5 CNDP1 CNIH1 CNOT8 CNPY3 COL11A2 COL7A1 COLQ COPRS COQ6 CORIN CORO1C COX18 COX8A CRACD CRTC2 CSPG5 CTNND1 CTSZ CTU1 CUTC CWF19L1 CXXC5 CYP27A1 CZIB DCAF4L1 DCTN3 DDR2 DDX5 DDX55 DDX56 DEPDC7 DHRS1 DIAPH1 DLL3 DMAC2 DNAJC5 DNTTIP2 DPYSL2 DRP2 DTD1 DUSP11 DUSP3 DYNLRB1 DYRK1B DYRK4 DYSF ECI1 EDC4 EDEM2 EFCAB12 EFHD1 EIF3L ELAVL1 ELK1 ELOA ELOVL1 EPHX1 ERLIN1 ERMAP EXT2 FAAH FAM53A FAS FBXO30 FBXW9 FCER1G FCGRT FERMT3 FGF18 FGF8 FGFR4 FKBP14 FLAD1 FOXE3 FSCN3 GAB2 GCNA GEMIN4 GGA2 GJC1 GLRX5 GNLY GNMT GOLGB1 GPBAR1 GPR156 GPR15LG GPR63 GPR83 GRK7 GRM8 GSE1 GTF2F1 GUCA1B GYS2 H2AC6 HAL HGD HGS HHEX HHIPL2 HSPA2 IFI35 IL18BP IMPA1 INSL3 IQCB1 ISG20 ITGAE JPT1 JTB KISS1 KLF16 KLF5 KLK14 KLK7 KLK8 KMT2A KRTDAP LDHA LDHB LEAP2 LOC107984365 LRIT3 LRRC23 LRRC58 LRRC69 LRRIQ4 LSM14A LTA LTBP2 LVRN LY6G6F MAML1 MAP6D1 MAP7D2 MAPK8IP1 MATR3 MCL1 MDC1 MED13 MIB1 MICALL1 MINAR1 MMP14 MN1 MNT MOB4 MRPL10 MRPL50 MRPS24 MSH2 MTG1 MXD3 MXRA7 MYH11 MYLK2 NAA50 NASP NDRG4 NDUFA2 NDUFAF6 NECTIN4 NEK11 NEXN NHERF2 NOLC1 NPC1L1 NPR3 NPW NRM NT5C NTF4 NUCLEOLIN NUDT17 NUMA1 OBSL1 OPRD1 ORAI2 OSTC OTUB1 OVGP1 P4HB PABPC1L PAFAH1B2 PAIP2 PAQR7 PAX2 PDZK1 PGLS PHAF1 PHF1 PIBF1 PIN1 PITPNB PKM PLA2G4C PLEKHD1 PLEKHF2 PLEKHO1 PNLDC1 POLA2 POLG2 POLM POLR2F POLR3C POR POU6F1 PPIL3 PPM1E PPP1R11 PPP1R27 PPP1R8 PPP3CC PPTC7 PRG3 PRKRIP1 PRMT1 PRMT2IP PRRT3 PSEN1 PSMB5 PTBP3 PTGDR2 PTGS1 PXK QRICH2 RAB21 RAB33B RAB4B RAB5B RANBP9 RARA RBM23 RBM38 RC3H1 REP15 REXO1 RFC1 RGP1 RNF139 RNF169 RPE65 RPL14 RPL27 RPP25L RPS11 RPS15 RPS7 RRAD RRH RRM2B S100A14 S100A5 SAR1A SCART1 SCG5 SCRN1 SECISBP2 SELENOI SELENOS SELPLG SERINC2 SERPINC1 SERTAD3 SFT2D2 SGSM3 SH2B1 SH3BGR SIRAL1 SLC10A5 SLC23A1 SLC25A19 SLC25A33 SLC25A42 SLC30A10 SLC35A3 SLC43A3 SLC6A4 SLC71A1 SLC9A5 SLF2 SMC1A SMC3 SMIM26 SMN2 SNTA1 SNTB2 SNX31 SP3 SPATC1L SPNS1 SPOP SPRED3 SRC SRP9 SRRT SSUH2 ST3GAL4 ST6GALNAC6 STAMBPL1 STAR STMN4 STRAP SUPT4H1 SURF6 SYNDIG1L TACO1 TAF13 TAF1A TAF2 TBC1D25 TBR1 TBX19 TCF25 TCTN2 TET3 TEX30 THOC6 TIMM10 TIMM44 TIMM50 TJP2 TLL2 TMEM126A TMEM126B TMEM201 TMEM216 TMEM242 TMEM37 TMEM39B TMEM41B TNFRSF12A TNFRSF13C TNFRSF1A TNRC18 TOB2 TOMM20 TP53RK TPST1 TPX2 TRIP6 TSPAN13 TSPAN6 TTC33 TTLL12 TUBA1A TXLNA TXN TYSND1 UBA2 UBA7 UBAP1L UBL5 UNC119B UQCRQ USF3 USP45 VAMP5 VAMP8 VDAC2 VPREB3 VPS35L VWCE WBP1L WDR47 WDR49 WDR77 WSB2 YWHAQ ZC3H7A ZFP69B ZMYND19 ZNF143 ZNF17 ZNF34 ZNF502 ZNF510 ZNF619 ZNF621 ZNF749 ZNF75A

Column: 41467_2016_8_MOESM4_ESM.txt--gene_name1
Caption: We first determined the global effects of T**3**  deFuse detected CGs in the HCT116 T3 repeat dataset. See deFuse documentation for output format: https://bitbucket.org/dranew/defuse
Genes (563): ABCC2 ACACB ACCS ACTC1 ACTR3 ADAM17 ADSL AEN AFMID AIG1 AKR1A1 AKT2 ANKRD17 ANXA3 ANXA7 AP3S1 APH1A AQP5 AQP6 AREL1 ARF5 ARHGAP11A ARHGAP30 ARID3C ARMC6 ARPC2 ASNSD1 ATP2A1 ATP2C1 ATP5F1E ATP5MC2 ATP5MC3 ATP5MG ATP5PB ATP6V1E1 ATXN7 AURKB B3GNT8 B4GALT7 BAAT BCL2L12 BLMH BLVRB BNIP3L BTF3 BUB3 BZW2 C14orf93 C19orf47 C1orf50 C9orf152 CANX CBFB CCDC137 CCNC CCP110 CCR6 CD14 CD2BP2 CDC42EP2 CDC6 CDK12 CDK2 CDK5RAP1 CDKN2D CENPE CENPI CENPM CEP135 CEP20 CEP43 CHCHD10 CHPF CHST7 CHSY1 CHUK CIAO2B CKS1B CKS2 CLK1 CLPP CMC2 CMPK1 CMTM7 CMTM8 CNDP2 CNPY3 COG7 COPS8 CORO1C CRABP2 CRACD CRCP CRY2 CSNK2B CSTF1 CTNNBIP1 CTU1 CUTC CWF19L1 CYB5R1 DAZAP1 DBI DCAF7 DCPS DCTN3 DDB1 DDX18 DDX5 DDX52 DDX56 DENND11 DENND5A DENR DEPDC1 DERA DLL3 DMAC2 DMKN DPH7 DPM1 DSCC1 DTD1 DUS4L DUSP5 EBP EED EIF1AX EIF3K EIF3L EIF4E2 EIF6 ELAVL1 EMC2 EMC3 ENSA EPCAM EPHX1 EPRS1 ERI1 ERMAP ETFB EXO1 FANCD2 FAS FASTKD2 FBL FBXL18 FCGRT FKBP14 FOXRED1 FUS FXN GALNT11 GAR1 GARRE1 GCLM GCSH GDE1 GET1 GHITM GINS3 GJC1 GLO1 GLOD4 GMFB GMPS GNMT GOLGB1 GOLT1A GPALPP1 GPN3 GPR137 GPR156 GRB2 GSE1 GTF2H1 GTF2H3 GYS2 GZMM H2BC5 HACL1 HADHB HAUS2 HBS1L HDAC3 HDAC8 HHIPL2 HIF1AN HNRNPC HSD17B10 HSPE1 IFI35 IGSF9B IL18BP ILRUN IMPA1 INTS2 IPO7 IQCB1 ISG20 ITCH JAK3 JPT1 KCNA7 KHDRBS1 KIF11 KIF3B KIFC1 KLF16 KLF5 KLK14 KLK7 KLK8 KLK9 KPNA6 KRABD2 LAMTOR1 LAMTOR5 LARP1 LCMT1 LDHB LEAP2 LIG1 LMAN2 LRRC58 LSM1 LSS LTA4H LTBR LY6E LYRM4 MAD2L1 MAGOH MANBAL MAPKAPK3 MATR3 MBD1 MBD4 MC1R MCUR1 MDC1 MED22 MED8 METTL16 MIA MICALL1 MIGA1 MLEC MN1 MNT MOB1A MPC2 MPHOSPH6 MPP3 MRE11 MRPL18 MRPL42 MRPL50 MRPL52 MRPS10 MRPS23 MRRF MTG1 MTHFD2L MYLK2 MYNN MYO1G NAA15 NAA40 NAA50 NARS2 NCR3LG1 NDUFA2 NDUFAF4 NDUFAF6 NDUFS2 NECAP1 NECTIN4 NFATC2IP NFKBIL1 NFXL1 NHERF2 NPC2 NPM1 NPM3 NPW NQO2 NRM NSUN4 NT5C NUDT17 NUDT21 NUDT3 NUTF2 OBSL1 OGT OLA1 ORAI2 OTUD6B OVGP1 OXTR P2RX5 P4HB PABPC1 PAIP2 PARL PARP6 PAWR PDCD10 PDCD2L PDCD7 PFDN2 PHF5A PIBF1 PIGT PIN1 PITPNB PLAUR PLEKHF2 PLEKHG4 PMM2 POGLUT2 POLA2 POLD2 POLD3 POLG2 POLR1H POLR3C POLR3F PPCDC PPFIBP1 PPIH PPIL3 PPP1R21 PPP1R27 PPP2R2A PPRC1 PRELID3B PRG2 PRKAA1 PRKRIP1 PRMT1 PRMT5 PRPF19 PRPSAP1 PSMA4 PSMB2 PSMD14 PSMD8 PSME3 PSME4 PSPN PTGES2 PTGFRN PTS QSER1 RAB10 RAB13 RABGGTA RABL3 RAD51AP1 RAD51C RAE1 RARA RBM25 RC3H1 RCC1 RCL1 REXO1 RGP1 RHBDD2 RMP64 RNF115 RNF121 RNF43 RNF7 RNPS1 RPL11 RPL14 RPL23 RPL26L1 RPL27 RPL34 RPL8 RPL9 RPP14 RPS10 RPS11 RPS17 RRAS2 RRH RRM2 RSL1D1 RTCB RXRB S100A13 S100A4 SAMD8 SAR1A SARNP SCNN1A SCRN1 SCRN2 SELENOH SELENOS SELPLG SEMA4G SENP5 SERF1B SERPINC1 SETD6 SFT2D2 SFXN2 SH2B1 SHPRH SIDT2 SIGMAR1 SLBP SLC10A5 SLC13A3 SLC16A5 SLC25A11 SLC25A32 SLC25A33 SLC27A1 SLC35A3 SLC35B1 SLC39A1 SLC39A14 SLC39A9 SLC43A1 SLC49A3 SLC71A1 SMAGP SMAP2 SMARCC1 SMIM26 SNAPC4 SNRPA1 SNRPB SNRPD1 SNRPF SPMAP1 SREK1 SRP9 SRRT SSBP1 ST6GALNAC1 ST6GALNAC2 ST6GALNAC4 STAMBPL1 STIP1 STMN1 STX12 STXBP4 SUB1 SUSD1 SYNCRIP SYTL4 TAF13 TAF1A TAMM41 TBC1D15 TBX19 TCF25 TCTN2 TENT2 TGFBR2 THOC6 TIMM44 TIMM50 TM9SF3 TMCO1 TMED2 TMED3 TMED4 TMEM126A TMEM126B TMEM138 TMEM167A TMEM201 TMEM230 TMEM242 TMEM33 TNFRSF12A TNPO2 TOMM40 TPCN2 TPD52L2 TPI1 TPRKB TPX2 TRAIP TRIM35 TRIP6 TRIT1 TSLIG3B TTLL12 TTLL4 TUBA1B TXLNA TXN TYSND1 TYW2 U2AF1 UAP1 UBE2D2 UBE2G1 UBE2J2 UBL5 UBLCP1 UBR5 UCK2 UNG UQCRC1 UQCRQ URGCP USF3 USP39 UTP11 UTP15 UTP4 UTP6 UXT VAMP1 VAMP5 VAMP8 VAPB VCPKMT VPREB3 VPS18 VPS45 VRK1 VSIG10 VTI1A WDR47 WDR77 WDR89 WWC2 XPR1 XRCC5 YEATS4 YTHDF2 YWHAB YWHAQ ZBTB1 ZFAND1 ZKSCAN8 ZNF165 ZNF17 ZNF263 ZNF346 ZNF35 ZNF410 ZNF544 ZNF619 ZNF620 ZNF638 ZNF749 ZNF770 ZNF782 ZNF800

Column: 41467_2016_8_MOESM4_ESM.txt--gene_name2
Caption: We first determined the global effects of T**3**  deFuse detected CGs in the HCT116 T3 repeat dataset. See deFuse documentation for output format: https://bitbucket.org/dranew/defuse
Genes (473): ABCC2 ACTN4 ADAM17 ADCY10 ADIPOR1 ADNP AEN AKT2 ALDH8A1 ALDH9A1 ALKBH7 AMDHD1 AMFR ANKAR ANKFY1 ANP32E AOC2 AP1M2 APOE AQP5 AQP6 AQP8 AQR ARHGAP30 ARHGEF28 ARID3C ARMC7 ASB3 ASXL1 ATF2 ATF7 ATP2A1 ATP5F1E ATP5ME ATP6V0A2 B3GNT8 BAAT BBS10 BCAP29 BCL2L12 BDH2 BIRC5 BNIP3L BOLA3 BORCS6 BRK1 BTBD9 C16orf46 C19orf47 C1QTNF12 C1orf162 C1orf50 C9orf152 CADM4 CARD9 CASS4 CBS CCDC28B CCDC62 CCR6 CD101 CD14 CD200R1 CD63 CDC34 CDC42EP2 CDC6 CENPL CEP135 CEP43 CFAP53 CFAP70 CGB7 CHCHD10 CHMP7 CHPF CHRNA5 CHRNE CHSY1 CHUK CITED1 CLDND2 CLEC4A CLK1 CLSTN1 CMTM7 CMTM8 CMYA5 CNDP1 CNIH1 CNOT8 CNPY3 COL11A2 COL7A1 COLQ COPRS COQ6 CORIN CORO1C COX18 COX8A CRACD CRTC2 CSPG5 CTNND1 CTSZ CTU1 CUTC CWC25 CWF19L1 CXXC5 CYP27A1 CZIB DCAF4L1 DCTN3 DDR2 DDX5 DDX55 DDX56 DEPDC7 DHRS1 DIAPH1 DLL3 DMAC2 DNAJC5 DNTTIP2 DPYSL2 DRP2 DTD1 DUSP11 DUSP3 DYNLRB1 DYRK1B DYRK4 DYSF ECI1 EDC4 EDEM2 EFCAB12 EFHD1 EIF3L ELAVL1 ELK1 ELOA ELOVL1 EPHX1 ERLIN1 ERMAP EXT2 FAAH FAM53A FAS FBXO30 FBXW9 FCER1G FCGRT FERMT3 FGF18 FGF8 FGFR4 FKBP14 FLAD1 FOXE3 FSCN3 GAB2 GCNA GEMIN4 GGA2 GJC1 GLRX5 GNLY GNMT GOLGB1 GPBAR1 GPR156 GPR15LG GPR63 GPR83 GRK7 GRM8 GSE1 GTF2F1 GUCA1B GYS2 H2AC6 HAL HGD HGS HHEX HHIPL2 HSPA2 IFI35 IL18BP IMPA1 INSL3 IQCB1 ISG20 ITGAE JPT1 JTB KISS1 KLF16 KLF5 KLK14 KLK7 KLK8 KMT2A KRTDAP LDHA LDHB LEAP2 LRIT3 LRRC23 LRRC58 LRRC69 LRRIQ4 LSM14A LTA LTBP2 LVRN LY6G6F MAML1 MAP6D1 MAP7D2 MAPK8IP1 MATR3 MCL1 MDC1 MED13 MIB1 MICALL1 MINAR1 MMP14 MN1 MNT MOB4 MRPL10 MRPL50 MRPS24 MSH2 MTG1 MXD3 MXRA7 MYH11 MYLK2 NAA50 NASP NDRG4 NDUFA2 NDUFAF6 NECTIN4 NEK11 NEXN NHERF2 NOLC1 NPC1L1 NPR3 NPW NRM NT5C NUCLEOLIN NUDT17 NUDT3 NUMA1 OBSL1 OPRD1 ORAI2 OSTC OTUB1 OVGP1 P4HB PABPC1L PAFAH1B2 PAIP2 PAQR7 PAX2 PDZK1 PGLS PHAF1 PHF1 PIBF1 PIN1 PITPNB PKM PLA2G4C PLEKHD1 PLEKHF2 PLEKHO1 PNLDC1 POLA2 POLG2 POLM POLR2F POLR3C POR POU6F1 PPIL3 PPM1E PPP1R11 PPP1R27 PPP1R8 PPP3CC PPTC7 PRG3 PRKRIP1 PRMT1 PRMT2IP PRRT3 PSEN1 PSMB5 PTBP3 PTGDR2 PTGS1 PXK QRICH2 RAB21 RAB33B RAB4B RAB5B RANBP9 RARA RBM23 RBM38 RC3H1 REP15 REXO1 RFC1 RGP1 RNF139 RNF169 RPE65 RPL14 RPL27 RPP25L RPS11 RPS15 RPS7 RRAD RRH RRM2 RRM2B S100A14 S100A5 SAR1A SCG5 SCRN1 SECISBP2 SELENOI SELENOS SELPLG SERINC2 SERPINC1 SERTAD3 SFT2D2 SGSM3 SH2B1 SH3BGR SIRAL1 SLC10A5 SLC23A1 SLC25A19 SLC25A33 SLC25A42 SLC30A10 SLC35A3 SLC43A3 SLC6A4 SLC71A1 SLC9A5 SLF2 SMC1A SMC3 SMIM26 SMN2 SNTA1 SNTB2 SNX31 SP3 SPATC1L SPMAP1 SPNS1 SPOP SPRED3 SRC SRP9 SRRT SSUH2 ST3GAL4 ST6GALNAC6 STAMBPL1 STAR STMN4 STRAP SUPT4H1 SURF6 SYNDIG1L SYNRG TACO1 TAF13 TAF1A TAF2 TBC1D25 TBR1 TBX19 TCF25 TCTN2 TET3 TEX30 THOC6 TIMM10 TIMM44 TIMM50 TJP2 TLL2 TMEM126A TMEM126B TMEM201 TMEM216 TMEM242 TMEM37 TMEM39B TMEM41B TNFRSF12A TNFRSF13C TNFRSF1A TNRC18 TOB2 TOMM20 TP53RK TPST1 TPX2 TRIP6 TSPAN13 TSPAN6 TTC33 TTLL12 TUBA1A TXLNA TXN TYSND1 UBA2 UBA7 UBAP1L UBL5 UNC119B UQCRQ USF3 USP45 VAMP5 VAMP8 VDAC2 VPREB3 VPS35L VWCE WBP1L WDR47 WDR49 WDR77 WSB2 YWHAQ ZC3H7A ZFP69B ZMYND19 ZNF143 ZNF17 ZNF34 ZNF502 ZNF510 ZNF619 ZNF621 ZNF749 ZNF75A ZNF8

Column: 41467_2016_8_MOESM34_ESM.txt--gene1
Caption: to be T3 dose-dependent, for each factor examined (Supplementary Table 7). A total of **33**  CGs detected from siRNA knockdowns of splicing factors. See deFuse documentation for output format: https://bitbucket.org/dranew/defuse
Genes (42): ACOT7 ACTR8 ANKRD17 AP5S1 ARHGAP11A BZW2 CCDC124 CCDC28B CEP89 COL11A2 CORO1C DDX56 DUSP5 EIF1AX HES2 KCNN1 MED13 MRPL50 NPC1L1 NUDT17 PDCD7 PITPNB POLD3 POLH POLR3C PPRC1 PSME3 RAB21 RPL34 SFT2D2 SFXN2 SLC13A3 SLC43A1 TAF1A TIMM10 TP53RK TPD52L2 TXLNA UBAP1L UTP4 VSIG10 WDR77

Column: 41467_2016_8_MOESM34_ESM.txt--gene2; 41467_2016_8_MOESM34_ESM.txt--gene_name2
Genes (42): ACOT7 AOC2 BAAT CCDC124 CCDC28B CHDH COX18 DDX56 DNAJC5 HES2 HHIPL2 INTS2 KCNN1 MAD2L1BP MAP7D2 MAVS MN1 NOLC1 NPC1L1 NUDT17 OSTC OVGP1 PDCD7 POLR3C RNF169 RXRB SCG5 SELPLG SLC13A3 SLC43A1 SLC7A9 SMC3 SNTB2 TBC1D15 TBX19 TIMM10 TP53RK TSPAN13 TXLNA UBAP1L WBP1L WSB2

Column: 41467_2016_8_MOESM34_ESM.txt--gene_name1
Genes (43): ACOT7 ACTR8 ANKRD17 AP5S1 ARHGAP11A ARHGAP11B BZW2 CCDC124 CCDC28B CEP89 COL11A2 CORO1C DDX56 DUSP5 EIF1AX HES2 KCNN1 MED13 MRPL50 NPC1L1 NUDT17 PDCD7 PITPNB POLD3 POLH POLR3C PPRC1 PSME3 RAB21 RPL34 SFT2D2 SFXN2 SLC13A3 SLC43A1 TAF1A TIMM10 TP53RK TPD52L2 TXLNA UBAP1L UTP4 VSIG10 WDR77

Column: 41467_2016_8_MOESM23_ESM.txt--gene1; 41467_2016_8_MOESM23_ESM.txt--gene_name1
Caption: (∼7-fold increase for 0.50 µM T3 over CLK1+CLK2+CLK3 siRNA, Supplementary Table 4, Supplementary Data **22**)  deFuse detected CGs in the CLK siRNA datasets. See deFuse documentation for output format: https://bitbucket.org/dranew/defuse
Genes (67): ABRAXAS1 ADAM9 AP5S1 ARF3 BTBD8 CACNA1G CASC3 CD320 CENPE CHPF CORO1C CRACD CTBS CTNNBIP1 DCPS DENND11 DSCC1 DUS4L ECH1 FAM193A GRAMD1B HACL1 IGSF9B INSL3 JAK3 KDM6B KLF16 KLK7 KLK8 LARS2 MBD1 MICAL2 MTUS1 MUC3A NAA40 NGRN OBSL1 PARL PLEKHG4 POLA2 PPRC1 RABGGTA REXO1 RIGI RPL11 RRM2 S100A4 SCNN1A SERF1B SIDT2 SLC16A5 SLC27A1 SLC39A1 SLC71A1 SLC9A5 SMAGP STN1 STYXL1 TAF2 TBCEL TNNI1 TOPORS TPD52L2 VPS37B VPS45 ZNF544 ZNF782

Column: 41467_2016_8_MOESM23_ESM.txt--gene2
Genes (68): ABCB9 ABCC3 ACYP2 ADAM32 ARMC7 BBS10 BCAP29 BDH2 CD99 CDC42EP2 CEP135 CFAP53 CHPF CLSTN1 COLQ COX8A CRTC2 DHRS1 DNAH2 DNAJC5 DSCC1 ELOA GNG5 GRAMD1B HELQ HNRNPL IGSF9B INSL3 JAK3 KLF16 KLK7 KLK8 LAD1 LIMD1 MAP6D1 MAVS MTUS1 MUC12 NBR1 NOLC1 OBSL1 PGLS PLEKHG4 PLEKHO1 POU6F1 PPM1M RAPGEFL1 REXO1 RIGI RNF4 S100A5 SELPLG SH3PXD2A SLC35A3 SLC6A16 SLC9A5 SMN1 SSH1 ST3GAL4 TAF2 TAGLN TECTA TMEM120A TNFRSF1A TOPORS UTRN WNT10B ZNF510

Column: 41467_2016_8_MOESM23_ESM.txt--gene_name2
Genes (73): ABCB9 ABCC3 ACYP2 ADAM32 ARMC7 BBS10 BCAP29 BDH2 BTBD8 CD99 CDC42EP2 CEP135 CFAP53 CHPF CLSTN1 COLQ COX8A CRTC2 DHRS1 DNAH2 DNAJC5 DSCC1 ELOA GNG5 GRAMD1B HELQ HNRNPL IGSF9B INSL3 JAK3 KLF16 KLK7 KLK8 LAD1 LIMD1 MAP6D1 MAVS MICAL2 MTUS1 MUC12 NBR1 NDUFA7 NOLC1 OBSL1 PGLS PLEKHG4 PLEKHO1 POU6F1 PPM1M RAPGEFL1 REXO1 RIGI RNF4 RRM2 S100A5 SELPLG SH3PXD2A SLC35A3 SLC6A16 SLC9A5 SMN1 SSH1 ST3GAL4 TAF2 TAGLN TECTA TMEM120A TNFRSF1A TOPORS UTRN WNT10B ZNF510 ZNF8

Column: 41467_2016_8_MOESM35_ESM.txt--gene1
Caption: per siRNA, including genes such as SRRM1/2 (validated independently, Supplementary Fig. 37, Supplementary Data **34**)  Normalized expression values for CGs detected from siRNA knockdowns of SRRM1/2. Columns: sample_id (sample id; text), chrom (chromosome; text), strand (genomic strand; text), gene* (CG partner name; text), breakpt* (CG splice junction position; int), *_norm (CG expression, normalized by expression of named gene; float)
Genes (11): AP5S1 BZW2 CCDC124 CEP89 DDX56 EIF1AX HES2 MED13 SFT2D2 TPD52L2 WDR77

Column: 41467_2016_8_MOESM35_ESM.txt--gene2
Genes (11): ACOT7 DNAJC5 INTS2 KCNN1 MAP7D2 MAVS NPC1L1 OVGP1 SLC7A9 TBX19 TSPAN13

Column: 41467_2016_8_MOESM33_ESM.xlsx-SupplTable_V7_tsv-Gene_name
Caption: mass tags (TMT) mass spectrometry and observed highly significant enrichment (Fig. 6a, Supplementary Data **32**)  CLK2 associated factors identified by IP-MS. Table of the factors associated with CLK2 as identified by IP-MS experiment by Gene name, Accession ID and unique peptide sequences summarized by gene level. Also shown are the log2 average treatment effect difference from control and the Benjamini-Hochberg adjusted Wald P-value for average treatment effect, which were used to generate the volcano plot. Genes encoding factors whose motif density are altered in CGs on T3 treatment are annotated, as are the previously identified interactors of CLK2 downloaded from three public online databases (Uniprot [6], BioGrid [7] and IntAct [8]). Those genes encoding factors annotated to be involved in RNA splicing and/or RNA binding and/or RNA 3′ -end processing from GO [3] are also indicated on the sheet
Genes (270): ABCE1 ACIN1 ADAMTSL1 AHCYL1 ALYREF AMPD2 AP2A1 AP2B1 AP2M1 AP2S1 APEX1 AR ARGLU1 ATP6V1E1 BCAP31 BCLAF1 BUD31 C19orf53 CACTIN CASC3 CCDC124 CCNL1 CD9 CDC37 CDK11B CFAP20 CHTOP CISD2 CLASRP CLK1 CLK2 CLK3 CLK4 CLPB COL3A1 CPSF1 CPSF2 CPSF4 CPSF6 CPSF7 CRTAP CSNK1A1 CSNK1D CSNK1G1 CSNK2A1 CSNK2A2 CSNK2B CYB5B DDX17 DDX23 DDX3X DDX41 DDX46 DDX5 DDX6 DHX15 DHX38 DHX40 DHX8 DIMT1 DMBT1 DPY19L1 EDF1 EFTUD2 EHHADH EIF1AX EIF3K EIF4A3 EIF6 ELAVL1 ERH ERI3 ESYT1 EXOSC6 EXOSC7 FAM120B FAM32A FARSA FIP1L1 FMR1 FN3K FTSJ1 FXR1 FXR2 GDPD3 GGH GLG1 GMPS GNB1L GRPEL1 GTF2I H1-0 HNRNPA2B1 HNRNPA3 HNRNPC HNRNPH1 HNRNPL HNRNPLL HNRNPM HSPA1A HSPA5 HSPA9 IK IMPDH2 ITCH KCTD10 KHDRBS1 KIF2A KIF2C KLHL8 KPNA1 KPNA2 LANCL1 LANCL2 LMNB1 LRRC47 LSM2 LUC7L LUC7L2 LUC7L3 MAEA MAPK1 MATR3 MCM3 MCM5 MCTS1 MFAP1 MKLN1 MT-CO2 NAGK NCBP2 NCOA5 NOLC1 NONO NRDC NSRP1 NUDT21 NUFIP2 P3H1 PABPC4 PABPN1 PAXBP1 PGAM5 PHF5A PHF6 PHRF1 PIP4K2A PIP4K2C PLIN3 PNN POLDIP3 POR PPIB PPIG PPIL4 PRMT1 PRP4K PRPF38A PRPF40A PRPF6 PRPF8 PTEN PTPN1 PUF60 PYCR3 RAB34 RAB8A RANBP9 RBBP6 RBM25 RBM26 RBM3 RBM39 RBM8A RBMX RCC2 REEP6 RNPS1 RPN1 RPP14 RPP30 RPP40 RSRC1 RSRC2 RTCB S100A16 SAP18 SAP30BP SARNP SART1 SART3 SCD SCYL2 SERBP1 SERF2 SF1 SF3B1 SF3B2 SF3B3 SFN SFPQ SFXN1 SLC16A3 SMC1A SMN1 SMU1 SNRNP200 SNRNP40 SNRNP70 SNRPA SNRPD2 SNRPD3 SNRPE SNRPF SON SP9 SRRM1 SRRM2 SRRT SRSF1 SRSF10 SRSF11 SRSF3 SRSF5 SRSF6 SRSF7 STEEP1 SUB1 SYPL1 SYT1 TAF15 TCF25 TCP11L1 TFIP11 THRAP3 TIMM44 TMA7 TMEM109 TNPO3 TRA2A TRA2B TRAPPC1 TRAPPC10 TRAPPC14 TRAPPC3 TRAPPC4 TRAPPC5 TRAPPC6B TRAPPC9 TRIM27 U2AF1 U2AF2 UBE2O UPF2 USP39 USP48 USP6 USP7 VANGL1 VAPA VDAC1 VDAC2 VDAC3 WDR33 WDR48 WWP2 YTHDC1 YWHAQ ZNF638 ZNF706
